Paper: PMC11342913
Source: Rummagene, which extracts columns of genes from supplementary tables. Genes are given as human symbols even where the study used another organism, and not in the table's order.

Column: 18_2024_5411_MOESM9_ESM.xlsx-Table_S2-Table_S2_Gene_list_of_MHC-I_MHC-II_and_agiogenesis_score
Genes (6): HLA-A, HLA-B, HLA-C, HLA-E, HLA-F, HLA-G

Column: 18_2024_5411_MOESM9_ESM.xlsx-Table_S2-Unnamed_2
Genes (13): HLA-DMA, HLA-DMB, HLA-DOA, HLA-DOB, HLA-DPA1, HLA-DPB1, HLA-DQA1, HLA-DQA2, HLA-DQB1, HLA-DQB2, HLA-DRA, HLA-DRB1, HLA-DRB5
